Paper: PMC2910184
Source: Rummagene, which extracts columns of genes from supplementary tables. Genes are given as human symbols even where the study used another organism, and not in the table's order.

Column: v1.xml-TABLE_II-Target_Gene_Region
Genes (6): IL12RB2, JAK3, CHUK, RELA, CD4, TNFRSF13B
